Paper: PMC6261680
Gene lists read by software from the paper's tables and supplementary files (Rummagene). Names were converted to human gene symbols, whatever the organism studied; row order is not kept.

Column: NIHMS1507725-supplement-Sup_Table_4.xlsx-ASD-asscociated_genes-Gene_Symbol
Caption: the DE proteins with ASD, schizophrenia, and ID candidate genes (Supplementary Fig. 9 and **Supplementary Table 4**)
Genes (841): ABAT, ABCA10, ABCA7, ACE, ACHE, ACTN4, ACY1, ADA, ADAMTS18, ADARB1, ADCY5, ADK, ADNP, ADORA2A, ADORA3, ADRB2, ADSL, AFF2, AFF4, AGAP1, AGBL4, AGMO, AGTR2, AHDC1, AHI1, AKAP9, ALDH1A3, ALDH5A1, ALG6, ALOX5AP, AMPD1, AMT, ANK2, ANK3, ANKRD11, ANKS1B, ANXA1, AP1S2, APBA2, APC, APH1A, APP, AR, ARHGAP11B, ARHGAP15, ARHGAP24, ARHGAP32, ARHGAP33, ARHGEF9, ARID1B, ARNT2, ARX, ASH1L, ASMT, ASS1, ASTN2, ASXL3, ATG7, ATP10A, ATP1A3, ATP2B2, ATP8A1, ATRNL1, ATRX, ATXN7, AUTS2, AVP, AVPR1A, BAIAP2, BBS4, BCAS1, BCKDK, BCL11A, BCL2, BDNF, BICDL1, BIN1, BIRC6, BRAF, BRCA2, BRINP1, BTAF1, C12orf57, C4B, CA6, CACNA1A, CACNA1B, CACNA1C, CACNA1D, CACNA1E, CACNA1F, CACNA1G, CACNA1H, CACNA1I, CACNA2D3, CACNB2, CADM1, CADM2, CADPS2, CAMK4, CAMSAP2, CAMTA1, CAPN12, CAPRIN1, CBS, CC2D1A, CCDC88C, CCDC91, CCT4, CD38, CD44, CD99L2, CDC42BPB, CDH10, CDH11, CDH22, CDH8, CDH9, CDKL5, CDKN1B, CECR2, CELF4, CELF6, CEP290, CEP41, CGNL1, CHD2, CHD7, CHD8, CHKB, CHRM3, CHRNA7, CHRNB3, CHST5, CIB2, CIBAR2, CIMAP1D, CLN8, CLSTN3, CLTCL1, CMIP, CNR1, CNR2, CNTN3, CNTN4, CNTN5, CNTN6, CNTNAP2, CNTNAP3, CNTNAP4, CNTNAP5, COP1, CREBBP, CRHR2, CSMD1, CSNK1D, CTCF, CTNNA3, CTNNB1, CTNND2, CTTNBP2, CUL3, CUL7, CX3CR1, CXCR3, CYFIP1, CYLC2, CYP11B1, DAB1, DAGLA, DAPK1, DAPP1, DCTN5, DCUN1D1, DCX, DDC, DDX11, DDX3X, DDX53, DEAF1, DENR, DEPDC5, DGKK, DGKZ, DHCR7, DIAPH3, DIP2A, DIPK2A, DISC1, DLG1, DLG4, DLGAP1, DLGAP2, DLGAP3, DLX1, DLX2, DLX6, DMD, DMPK, DMXL2, DNAH10, DNAJC19, DNER, DNM1L, DNMT3A, DOCK1, DOCK10, DOCK4, DOLK, DPP10, DPP4, DPP6, DPYD, DRD1, DRD2, DRD3, DSCAM, DST, DUSP15, DUSP22, DVL1, DVL3, DYDC1, DYDC2, DYRK1A, EEF1A2, EFR3A, EGR2, EHMT1, EIF3G, EIF4E, EIF4EBP2, ELAVL2, ELAVL3, ELP4, EML1, EMSY, EN2, EP300, EP400, EPC2, EPHA6, EPHB2, EPHB6, EPS8, ERBB4, ERBIN, ERG, ERMN, ESR1, ESR2, ESRRB, ETFB, EXOC3, EXOC5, EXOC6, EXOC6B, EXT1, F13A1, FABP3, FABP5, FABP7, FAM135B, FAN1, FAT1, FBN1, FBXO15, FBXO33, FBXO40, FER, FEZF2, FGA, FGD1, FGFBP3, FHIT, FLT1, FMR1, FOLH1, FOXG1, FOXP1, FOXP2, FRK, FRMPD4, GABRA1, GABRA3, GABRA4, GABRA5, GABRB1, GABRB3, GABRQ, GAD1, GADD45B, GALNT13, GALNT14, GAN, GAP43, GAS2, GATM, GDA, GIGYF1, GIGYF2, GLIS1, GLO1, GLRA2, GNA14, GNAS, GNB1L, GOLM2, GPC6, GPD2, GPHN, GPR139, GPR37, GPR85, GPX1, GRID1, GRID2, GRID2IP, GRIK2, GRIK3, GRIK4, GRIK5, GRIN1, GRIN2A, GRIN2B, GRIP1, GRM1, GRM4, GRM5, GRM7, GRM8, GRPR, GSK3B, GSN, GSTM1, GTF2I, GUCY1A2, HCFC1, HCN1, HDAC3, HDAC4, HDAC6, HECW2, HEPACAM, HERC2, HLA-A, HLA-B, HLA-DRB1, HMGN1, HNRNPH2, HOMER1, HOXA1, HOXB1, HRAS, HS3ST5, HSD11B1, HTR1B, HTR2A, HTR3A, HTR3C, HTR7, HUWE1, HYDIN, ICA1, IFNG, IFNGR1, IL16, IL17A, IL1R2, IL1RAPL1, IL1RAPL2, IL6, ILF2, IMMP2L, INPP1, INTS6, IQSEC2, IRF2BPL, ITGA4, ITGB3, ITGB7, JAKMIP1, JARID2, JMJD1C, KANK1, KAT2B, KAT6A, KATNAL2, KCND2, KCNJ10, KCNJ12, KCNJ15, KCNJ2, KCNMA1, KCNQ2, KCNQ3, KCNT1, KCTD13, KDM4B, KDM5B, KDM5C, KDM6B, KHDRBS2, KHDRBS3, KIAA1586, KIF13B, KIF5C, KIRREL3, KIT, KLC2, KMO, KMT2A, KMT2C, KMT2E, KMT5B, KPTN, KRR1, LAMA1, LAMB1, LAMC3, LEP, LIN7B, LMX1B, LPL, LRBA, LRFN5, LRP2, LRP2BP, LRPPRC, LRRC1, LRRC7, LZTR1, LZTS2, MACROD2, MAGED1, MAGEL2, MAL, MAOA, MAOB, MAP2, MAPK1, MAPK12, MAPK3, MAPK8IP2, MARK1, MBD1, MBD3, MBD4, MBD5, MBD6, MC4R, MCC, MCM4, MCPH1, MDGA2, MECP2, MED12, MED13L, MEF2C, MET, MFRP, MIB1, MNT, MOCOS, MRTFB, MSN, MSR1, MTF1, MTHFR, MTOR, MTR, MTX2, MYH4, MYO16, MYO1A, MYO9B, MYOZ1, MYT1L, NAA15, NAALADL2, NAV2, NBEA, NCKAP1, NCKAP5, NCKAP5L, NDUFA5, NEFL, NELL1, NEO1, NEXMIF, NF1, NFIA, NFIX, NINL, NIPA1, NIPA2, NIPBL, NLGN1, NLGN2, NLGN3, NLGN4X, NLGN4Y, NOS1, NOS1AP, NOS2, NPAS2, NR2F1, NR3C2, NRCAM, NRG1, NRP2, NRXN1, NRXN2, NRXN3, NSD1, NSMCE3, NTNG1, NTRK1, NTRK3, NUAK1, NUP133, NXPH1, OCRL, OGT, OPHN1, OPRM1, OR1C1, OR2M4, OR2T10, OR52M1, OTX1, OXT, OXTR, P2RX4, P2RX5, P4HA2, PACS1, PAFAH1B1, PAH, PARD3B, PATJ, PAX5, PAX6, PCDH10, PCDH15, PCDH19, PCDH8, PCDH9, PCDHA1, PCDHA10, PCDHA11, PCDHA12, PCDHA13, PCDHA2, PCDHA3, PCDHA4, PCDHA5, PCDHA6, PCDHA7, PCDHA8, PCDHA9, PCDHAC1, PCDHAC2, PCDHGA11, PDE1C, PDE4A, PDE4B, PDZD4, PECR, PER1, PEX7, PHF2, PHF8, PHRF1, PIK3CG, PIK3R2, PINX1, PITX1, PLAUR, PLCB1, PLCD1, PLN, PLXNA4, POGZ, POMGNT1, PON1, POT1, POU3F2, PPFIA1, PPP1R1B, PPP1R3F, PPP2R1B, PPP2R5D, PREX1, PRICKLE1, PRICKLE2, PRKCB, PRKD1, PRKDC, PRKN, PRODH, PRSS38, PRUNE2, PSD3, PSMD10, PTCHD1, PTEN, PTGER3, PTGS2, PTK7, PTPN11, PTPRB, PTPRC, PTPRT, PVALB, PXDN, PYHIN1, RAB11FIP5, RAB19, RAB2A, RAB39B, RAB43, RAI1, RANBP17, RAPGEF4, RASD1, RASSF5, RB1CC1, RBFOX1, RBM27, RBM8A, RBMS3, REEP3, RELN, RERE, RGS7, RHOXF1, RIMS1, RIMS3, RIT2, RLIM, RNF135, RNPS1, ROBO1, ROBO2, RORA, RPL10, RPP25, RPS6KA2, RPS6KA3, SAE1, SATB2, SBF1, SCFD2, SCN1A, SCN2A, SCN4A, SCN5A, SCN7A, SCN8A, SDC2, SDK1, SEMA5A, SERPINE1, SETBP1, SETD2, SETD5, SETDB1, SETDB2, SEZ6L2, SGSH, SGSM3, SH3KBP1, SHANK1, SHANK2, SHANK3, SHOX, SIK1, SIN3A, SLC12A5, SLC16A3, SLC16A7, SLC1A1, SLC1A2, SLC22A15, SLC22A9, SLC24A2, SLC25A12, SLC25A14, SLC25A24, SLC25A27, SLC27A4, SLC29A4, SLC30A3, SLC30A5, SLC33A1, SLC35A3, SLC38A10, SLC39A11, SLC4A10, SLC6A1, SLC6A3, SLC6A4, SLC6A8, SLC7A3, SLC9A6, SLC9A9, SLCO1B3, SLIT3, SLITRK5, SMARCA2, SMARCC2, SMG6, SNAP25, SND1, SNRPN, SNTG2, SNX14, SNX19, SOD1, SOX5, SPARCL1, SPAST, SRD5A2, SRRM4, ST7, ST8SIA2, STAT1, STK39, STX1A, STXBP1, STXBP5, STYK1, SUCLG2, SYAP1, SYN1, SYN2, SYN3, SYNE1, SYNGAP1, SYT17, SYT3, TAF1, TAF1C, TAF1L, TBC1D31, TBC1D5, TBC1D7, TBL1X, TBL1XR1, TBR1, TBX1, TCF20, TCF4, TCF7L2, TDO2, TERB2, TERF2, TERT, TET2, TGM3, TH, THAP8, THBS1, THRA, TLK2, TM4SF20, TMEM231, TMLHE, TNIP2, TNN, TNRC6B, TOMM20, TOP1, TOP3B, TPH2, TPO, TRIM33, TRIO, TRIP12, TRPC6, TRPM1, TSC1, TSC2, TSN, TSPAN7, TSPOAP1, TTI2, TTN, TUBGCP5, TYR, UBA6, UBE2H, UBE3A, UBE3B, UBE3C, UBL7, UBR5, UBR7, UCN3, UPB1, UPF2, UPF3B, USP45, USP7, USP9Y, UTRN, VASH1, VIL1, VIP, VLDLR, VPS13B, VSIG4, WAC, WDFY3, WDR93, WNK3, WNT1, WNT2, XIRP1, XPC, XPO1, YEATS2, YTHDC2, YWHAE, ZBTB16, ZBTB20, ZMYND11, ZNF18, ZNF385B, ZNF407, ZNF462, ZNF517, ZNF559, ZNF713, ZNF774, ZNF8, ZNF804A, ZNF827, ZSWIM5, ZWILCH

Column: NIHMS1507725-supplement-Sup_Table_4.xlsx-Schizophrenia-asscociated_genes-GLAD4U_-_Vanderbilt_University_-_bu5m9ohfc79mluhnrg9ls7sri6_results_csv
Caption: the DE proteins with ASD, schizophrenia, and ID candidate genes (Supplementary Fig. 9 and **Supplementary Table 4**)
Genes (502): AADAT, ABAT, ABCA13, ACKR1, ACSL6, ACSM1, ADAMTS6, ADCYAP1, ADNP2, ADORA2A, ADRA1A, ADRA2A, ADRA2C, AFAP1L1, AHI1, AKT1, ALDH3B1, ALDOC, ANK3, ANKK1, ANKRD63, ANKS1B, APBA2, APOD, APOE, APOL1, APOL4, AR, ARHGEF11, ARNT, ARVCF, AS3MT, ASTN1, ASTN2, ATF4, ATP5MK, ATP6V1A, AUTS2, BCAN, BDNF, BLOC1S5, BLOC1S6, BORCS7, BRD1, BSN, C3, C4B, CACNA1B, CACNA1C, CACNB2, CACNG2, CALY, CAMK2A, CARTPT, CCDC141, CCDC68, CCK, CCKAR, CCSER1, CDC42SE2, CELF3, CFB, CHAT, CHGA, CHGB, CHI3L1, CHL1, CHRFAM7A, CHRM1, CHRM4, CHRM5, CHRNA4, CHRNA7, CHRNB2, CLDN5, CLINT1, CLOCK, CMYA5, CNIH2, CNNM2, CNP, CNR1, CNTN4, CNTNAP2, CNTNAP5, COMT, CPLX1, CPLX2, CPO, CRP, CRYM, CSF2RA, CSF2RB, CSMD1, CTNNA2, CTNND2, CTXN3, CYFIP1, CYP1A2, CYP2D6, DAO, DAOA, DBH, DBI, DCDC2, DDC, DDR1, DES, DGCR2, DGCR6, DGKH, DGKI, DISC1, DIXDC1, DKK4, DLG1, DLG4, DLGAP1, DLGAP3, DNAH1, DOC2A, DPYSL2, DRD1, DRD2, DRD3, DRD4, DRD5, DTNBP1, EGF, EGR2, EGR3, EGR4, ENSA, ENTREP3, ERBB3, ERBB4, ERMN, ERVW-1, ETNPPL, F12, FAM177B, FAM91A1, FAS, FEZ1, FGF1, FN1, FOXP2, FXYD2, FXYD6, FZD3, GABBR1, GABRA1, GABRA2, GABRA3, GABRA4, GABRA5, GABRA6, GABRB1, GABRB2, GABRB3, GABRG2, GABRG3, GABRP, GABRR1, GABRR2, GAD1, GAD2, GC, GCLC, GCLM, GDNF, GFAP, GFRA2, GJA8, GLS, GLT8D1, GLUL, GLYCTK, GNB1L, GNB3, GNL3, GPM6A, GPR18, GPR180, GPR85, GRIA1, GRIA2, GRIA3, GRIA4, GRID1, GRIK1, GRIK2, GRIK3, GRIK4, GRIK5, GRIN1, GRIN2A, GRIN2B, GRIN2C, GRIN2D, GRIN3A, GRIN3B, GRK3, GRM1, GRM2, GRM3, GRM4, GRM5, GRM7, GRM8, GSK3A, GSK3B, GSR, GSS, GSTM1, HAPLN2, HAPLN4, HCRTR1, HINT1, HOMER1, HP, HR, HRH1, HRH2, HRH3, HS6ST3, HSPA1L, HTR1A, HTR1B, HTR1D, HTR2A, HTR2C, HTR3A, HTR3B, HTR3D, HTR4, HTR5A, HTR6, HTR7, IFI44L, IFT54, IL10, IL12B, IL18, IL18R1, IL18RAP, IL1A, IL1B, IL1RN, IL3, IL4, IMMP2L, IMMT, IMPA2, INA, INHA, INSIG2, IPO5, ITGBL1, ITIH1, ITIH3, ITIH4, ITK, JARID2, KALRN, KATNAL1, KCNN3, KLHL1, KMO, KY, LARS1, LDLRAD4, LPL, LRRIQ3, LRRTM1, LTA, LZTS1, MAD1L1, MAG, MAGI1, MAGI2, MAGI3, MALL, MAOA, MAOB, MAP1A, MAP2, MAP6, MARCO, MCHR1, MDGA1, MED12, MED7, MEGF10, MICB, MLC1, MMP16, MNDA, MOG, MRM2, MTHFR, MUSTN1, MYT1L, NALCN, NCAM1, NCAN, NDE1, NDEL1, NDST3, NDUFV2, NEFM, NEK4, NES, NEUROG1, NGEF, NISCH, NKAPL, NOS1, NOS1AP, NOTCH2, NOTCH4, NPAS3, NPAS4, NPHP1, NPTN, NPY, NQO2, NR4A2, NRG1, NRG2, NRG3, NRGN, NRXN1, NRXN3, NSF, NT5C2, NT5DC2, NTF3, NTNG1, NTRK2, NTRK3, NTSR1, NUBPL, NUMBL, OGFOD2, OLIG2, OPCML, OPN5, OR6C6, OR6C68, OR6C75, OR6C76, OXTR, PAFAH1B1, PAM, PBRM1, PCDH11Y, PCM1, PCNT, PDE4B, PDLIM5, PGBD1, PI4KA, PICK1, PIK3C3, PIP4K2A, PITPNM2, PLA2G4A, PLA2G4C, PLA2G4D, PLA2G6, PLCB1, PLXNA2, POM121L2, PPFIA2, PPM1M, PPP1R1B, PPP1R9B, PPP2R2B, PPP3CC, PROC, PRODH, PRR20B, PRR20D, PRR20E, PRSS16, PTGDS, PTPRZ1, PVALB, QKI, RAI1, RANBP1, RAPGEF6, RELN, RETREG2, RFT1, RGS10, RGS2, RGS4, RGS9, RILPL2, RIMS1, RPGRIP1L, RTN4, RTN4R, S100A1, S100A10, S100B, SBNO1, SCG2, SDCCAG8, SELENBP1, SEMA3D, SEMA3G, SFXN2, SHANK3, SHE, SHISA8, SHISA9, SIGMAR1, SIRPB1, SLC12A2, SLC17A6, SLC17A7, SLC18A1, SLC18A2, SLC1A1, SLC1A2, SLC1A3, SLC1A4, SLC1A6, SLC32A1, SLC6A11, SLC6A2, SLC6A3, SLC6A4, SLC6A9, SLCO6A1, SLIT3, SMARCA2, SMG6, SNAP25, SNAP29, SNX8, SOD2, SOX10, SP4, SPCS1, SPTAN1, SRR, ST8SIA2, STAB1, STIMATE, STT3A, STX1A, STXBP1, SULT4A1, SULT6B1, SYN1, SYN2, SYN3, SYNE1, SYNGR1, SYP, SYT11, TAAR6, TBX1, TCF4, TH, TMEM245, TMTC1, TMTC4, TNF, TNR, TP53, TPH1, TPH2, TRAK1, TRANK1, TRIM26, TRIO, TRMT2A, TSNARE1, TSNAX, TSNAXIP1, TSPAN18, TSSK6, TTL, TXNIP, UFD1, UHMK1, VIPR2, VRK2, VSNL1, WWC1, XBP1, XKR4, YWHAH, ZDHHC8, ZNF365, ZNF804A, ZSWIM6

Column: NIHMS1507725-supplement-Sup_Table_4.xlsx-ID-asscociated_genes-Gene_Symbol
Caption: the DE proteins with ASD, schizophrenia, and ID candidate genes (Supplementary Fig. 9 and **Supplementary Table 4**)
Genes (477): AASS, ABAT, ABCC8, ABCD1, ABHD5, ACBD6, ACOX1, ACSL4, ACY1, ADA, ADK, ADRA2B, ADSL, AFF2, AGA, AGTR2, AHI1, AK1, ALDH18A1, ALDH3A2, ALDH4A1, ALDH5A1, ALDOA, ALG12, ALG2, ALG3, ALG6, ALX1, ALX4, AMT, AP1S2, AP4E1, AP4M1, ARG1, ARHGEF6, ARHGEF9, ARL14EP, ARSA, ARX, ASCC3, ASCL1, ASL, ASPA, ASPM, ASS1, ATIC, ATN1, ATP2A2, ATP5F1E, ATP6AP2, ATP7A, ATR, ATRX, AVPR2, B4GALT1, B4GALT7, BBS1, BBS2, BBS4, BBS7, BCKDHA, BCKDHB, BCOR, BCS1L, BRAF, BRWD3, BSCL2, BSND, BTD, C12orf57, CA2, CA8, CACNA1F, CACNA1G, CAPN10, CASK, CASP2, CBS, CC2D1A, CCNA2, CDH15, CDK19, CDK5RAP2, CDKL5, CEP290, CLCNKB, CLN3, CLN5, CLN6, CLN8, CNKSR1, CNTNAP2, COG1, COG8, COL18A1, COQ5, COX10, CPAP, CPS1, CRBN, CREBBP, CRIPTO, CTNND2, CTSA, CTSD, CUL4B, CYB5R3, CYP27A1, DBT, DCAF17, DCX, DHCR7, DIP2B, DKC1, DLD, DLG3, DMD, DMPK, DNAJC19, DNMT3B, DOCK8, DPAGT1, DPM1, DPYD, DPYS, DUOX2, DYM, EEF1B2, EIF2AK3, ELP2, EMX2, ENTPD1, ERCC2, ERCC3, ERCC5, ERCC6, ERCC8, ERLIN2, FANCA, FANCB, FANCC, FASN, FBN1, FGD1, FGF14, FGFR1, FGFR2, FGFR3, FH, FKRP, FKTN, FLNA, FMR1, FOLR1, FOXE1, FOXG1, FOXP2, FRAS1, FRY, FTSJ1, FUCA1, G6PD, GALE, GALT, GAMT, GATM, GCDH, GCH1, GCSH, GDI1, GFAP, GK, GLB1, GLDC, GLI3, GM2A, GNAS, GNPAT, GNS, GON4L, GPC3, GPHN, GPI, GRIA3, GRIK2, GRIN2A, GRIN2B, GSS, GUSB, H3-4, H4C14, HADH, HCCS, HDAC4, HESX1, HEXA, HEXB, HLCS, HMGCL, HPD, HPRT1, HRAS, HSD17B10, HSPD1, HUWE1, HYCC1, IDS, IDUA, IGBP1, IGF1, IKBKG, IL1RAPL1, INPP4A, INPP5E, IQSEC2, ITGA7, JAG1, KANK1, KCNJ1, KCNJ10, KCNJ11, KCNK9, KCTD7, KDM5A, KDM5C, KDM6B, KIF7, KIFBP, KIRREL3, KLF8, KRAS, L1CAM, L2HGDH, LAMA1, LAMA2, LAMP2, LARGE1, LARP7, LINS1, LRPPRC, MAGT1, MAN1B1, MAN2B1, MANBA, MAOA, MAP2K1, MAP2K2, MAT1A, MBD5, MCCC1, MCCC2, MCOLN1, MCPH1, MECP2, MED12, MED13L, MEF2C, MFRP, MGAT2, MID1, MKKS, MLYCD, MMACHC, MOCS1, MOCS2, MOGS, MPDU1, MT-ATP6, MT-CO1, MT-CO2, MT-CO3, MT-CYB, MT-ND5, MTHFR, MTR, MTRR, MYO5A, NAGA, NAGLU, NBN, NDP, NDST1, NDUFA1, NDUFS1, NDUFS2, NDUFS4, NDUFS7, NDUFS8, NDUFV1, NECTIN1, NEU1, NEXMIF, NF1, NHS, NKX2-1, NLGN3, NLGN4X, NLRP3, NPC1, NPC2, NRAS, NSD1, NTRK1, OAT, OCRL, OFD1, OPHN1, OTC, PAFAH1B1, PAH, PAK3, PANK2, PARP1, PAX8, PC, PCCA, PCCB, PCDH19, PDHA1, PDHX, PDP1, PECR, PEPD, PEX1, PEX10, PEX12, PEX13, PEX16, PEX19, PEX2, PEX3, PEX5, PEX6, PEX7, PGK1, PHF6, PHF8, PLA2G6, PLP1, PMM2, PNP, POLR3B, POMGNT1, POMT1, PORCN, POU1F1, PPOX, PPT1, PQBP1, PRKCG, PRKRA, PRMT9, PRPS1, PRRT2, PRSS12, PSAP, PTCH1, PTCH2, PTCHD1, PTEN, PTPN11, PTS, PYCR1, QDPR, RAB39B, RAB40AL, RABL6, RAF1, RAI1, RALGDS, RBM28, RELN, RGS7, RNASET2, RPGRIP1L, RPS6KA3, RUBCN, SAR1B, SATB2, SC5D, SCAPER, SCO2, SDHA, SETBP1, SGSH, SHH, SHOC2, SHROOM4, SIX3, SLC12A1, SLC12A6, SLC16A2, SLC17A5, SLC25A15, SLC2A1, SLC31A1, SLC35C1, SLC4A4, SLC5A5, SLC6A8, SLC7A7, SLC9A6, SMC1A, SMC3, SMPD1, SMS, SNAP29, SOS1, SOX10, SOX3, SPG11, SPTAN1, SRD5A3, SRPX2, STXBP1, SUCLA2, SUOX, SURF1, SYN1, SYNGAP1, SYP, TAF2, TAT, TBC1D24, TBCE, TCF4, TCN2, TG, TGFBR1, TGFBR2, TGIF1, TH, THRB, TIMM8A, TMEM135, TMEM67, TPI1, TPO, TPP1, TRAPPC9, TRMT1, TSC1, TSC2, TSHB, TSHR, TSPAN7, TTI2, TUBA1A, TUBA8, TUSC3, UBE2A, UBE3A, UBR7, UPB1, UPF3B, VLDLR, VPS13B, VRK1, WDR45B, WDR62, XPA, XPNPEP3, YWHAE, ZBTB16, ZBTB40, ZCCHC8, ZDHHC15, ZDHHC9, ZEB2, ZIC2, ZNF33A, ZNF41, ZNF526, ZNF592, ZNF674, ZNF711, ZNF81
